Paper: PMC4201337
Source: Rummagene, which extracts columns of genes from supplementary tables. Genes are given as human symbols even where the study used another organism, and not in the table's order.

Column: cb500492r_si_004.xlsx-Sheet1-symbol
Caption: cb500492r_si_004.xlsx
Genes (11): ERBB2, VAT1, CSNK1A1, SLC25A46, TXNRD1, DUSP3, CDKN1A, GHR, PRSS23, HMOX1, HMGA2

Column: cb500492r_si_003.xlsx-Sheet1-symbol
Caption: cb500492r_si_003.xlsx
Genes (68): FDFT1, GATA3, PRAF2, IKBKE, NUP88, TXLNA, SCRN1, CDK1, DDB2, LRPAP1, DUSP22, ABCB6, DUSP4, TIMELESS, CTSL, EPB41L2, DLD, CAT, CRK, FOXO4, RALB, MAPKAPK3, IGF1R, DDIT4, MBOAT7, PRSS23, CHEK2, PHGDH, CCNE2, AMDHD2, GAA, GRN, HSD17B10, TIMP2, PAFAH1B3, CDKN1A, HMOX1, DUSP3, CCNB1, RAP1GAP, RPS5, TXNRD1, SQSTM1, ATMIN, INSIG1, PNKP, LIPA, KHDC4, KAT6B, ISOC1, GHR, VAT1, APPBP2, PSMD9, DHRS7, ARHGAP1, TERF2IP, CDK4, CALU, ERBB2, P4HTM, TP53, CDKN1B, PTPN1, ALAS1, H2BC21, MPC2, PRR15L
